Paper: PMC12255649
Source: Rummagene, which extracts columns of genes from supplementary tables. Genes are given as human symbols even where the study used another organism, and not in the table's order.

Column: 12672_2025_3186_MOESM1_ESM.xlsx-S5-Table_S5_The_primer_sequences_for_qRT-PCR; 12672_2025_3186_MOESM1_ESM.xlsx-S6-Table_S6_Coefficient_values_of_5_signature_genes_in_the_multivariate_Cox_analysis
Genes (5): CHRDL1, FCGR2C, GBP4, GJA1, SLC5A3
